Source: Rummagene, which extracts columns of genes from supplementary tables. Genes are given as human symbols even where the study used another organism, and not in the table's order.

Genes (5): GAPDH, TLR2, TLR3, TLR4, TLR8
Column: ijms-25-09719.nxml-Table_5-Genes

Paper: PMC11395980
